Gene lists read by software from the paper's tables and supplementary files (Rummagene). Names were converted to human gene symbols, whatever the organism studied; row order is not kept.

Genes (18): CACNA2D1 CACNA1S GRIN2B P2RX7 CATSPERG CACNG1 KCNA2 KCNC1 CACNA2D4 SCN8A KCNQ2 TRPM1 TRPM5 KCNK4 KCNK9 KCNH4 CACNG8 AQP7
Column: fonc-09-00435.nxml--Gene
Caption: (19, 20). We identified somatic alterations in 22 genes involved in the ion channels. **Table 2**  Somatic mutations in the genes involved in ion channels in a presented caseCACNA1SCACNA2D1CACNA2D4CACNG1CACNG8CATSPERGGRIN2BKCNA2KCNC1KCNH4KCNK4KCNK9KCNQ2P2RX7SCN8ATRPM1TRPM5AQP7

Genes (325): P2RX1 GABRA4 CACNB3 CHRNB3 ANO7 AQP9 KCNN4 GRIN2C CNGA3 KCNQ5 KCNK4 ANO5 TRPM8 KCNK5 CACNA1D SCNN1G LRRC8E KCNS2 CLCN3 KCNA4 AQP7 KCNJ3 HCN2 KCNG4 SCNN1A GJB6 SCN2B CACNA1E VDAC2 VDAC1 TRPM7 BEST3 TRPM6 SCN3A TRPV5 AQP11 HTR3E KCNT1 MCOLN1 SCNN1D KCNV1 CACNG1 CNGB3 P2RX6 KCNQ1 TRPC3 SCN10A TRPC1 KCNQ3 ANO10 KCNK17 HCN3 GABRE CLCN5 CFTR KCNH7 GABRD MCOLN3 AQP5 CACNG6 KCNH5 KCNK10 CLIC1 GABRB3 CLCNKB GRIN2A AQP12B KCNS1 HTR3D CLCN6 VDAC3 GRID1 GABRR3 SCN5A CLIC3 KCNA6 RYR1 CACNA1S GABRG1 CHRNB2 P2RX3 GABRR2 HTR3A KCNJ5 CACNG8 KCNN3 KCNK15 CATSPERD GRIA1 SCN9A GABRB2 CHRNE GJB5 PKD2L1 KCNH6 ANO4 CNGA2 KCNJ12 GJE1 KCNK7 GLRA1 CLCNKA KCNF1 ANO9 KCNN1 CACNA1F NALCN GRIK4 GJD3 KCNJ16 P2RX5 SCN1A RYR2 KCNC2 CACNG7 KCNJ2 GRIK3 HTR3C LRRC8C KCNH8 CACNG5 SCN4B GJB7 GJA4 KCNA1 GABRR1 GABRA2 AQP4 AQP8 GRID2 CLIC5 CLCN4 MCOLN2 TRPA1 CLCN2 KCNQ2 TRPV3 CHRNA5 GJC1 TRPM4 CACNG3 GRIN2B CACNA1H TRPM5 GRIA2 ANO1 CACNA1A KCNA5 GABRG2 GABRB1 GJA9 ZACN AQP3 KCNK18 KCNJ11 KCNJ10 CHRND HVCN1 AQP12A SCN3B ITPR1 TRPV2 RYR3 HCN1 SCN2A KCNA7 KCNG3 GJB1 KCNK2 AQP10 CACNA1C GRIA4 MIP GRIN3B CACNB2 CATSPER1 GABRQ GRIK2 ASIC5 CACNG4 CHRNA7 CACNA1G CATSPER3 CACNA2D3 TRPC7 KCNQ4 KCNC4 KCNK3 KCNJ13 TRPC4 GRIN2D CHRNG CACNA1I BEST4 GJA1 GABRA1 P2RX4 TPCN1 CLCN1 TRPM1 CNGA1 BSND GJB4 CHRNA6 TRPV6 KCNMA1 GABRP CACNG2 TRPV4 GJA5 AQP1 CHRNB4 TRPC5 CNGA4 KCNJ18 CATSPER4 ANO8 KCNH1 KCNC3 TRPM2 ASIC2 LRRC8B CLIC6 KCNT2 HTR3B GABRA3 CHRNA9 KCNG2 KCND1 LRRC8A ANO2 KCNK1 CHRNA10 KCNK6 CLCN7 CACNA1B GRIK1 KCNK13 GJD4 GLRA3 GJB3 KCNH2 GRIK5 ASIC4 ANO6 ITPR3 GABRA5 BEST1 GJC3 SCNN1B GJA3 GRIN1 TRPV1 CATSPER2 KCNJ9 TRPC6 PKD2 KCNS3 ASIC3 KCNJ4 KCNH3 GABRA6 KCNV2 GRIN3A KCNJ1 CACNB4 KCNK9 SCN1B HCN4 KCNJ15 GJA8 KCNU1 CACNA2D4 ANO3 CHRNB1 CHRNA2 ASIC1 KCNN2 KCNA3 CHRNA4 GLRB GJB2 GLRA2 KCNB1 GJA10 P2RX2 GJD2 KCND2 CACNA2D2 SCN11A KCND3 LRRC8D CHRNA3 SCN8A CACNB1 KCNB2 GABRG3 KCNG1 BEST2 AQP6 CHRNA1 KCNA2 GRIA3 KCNK16 KCNA10 KCNK12 CLIC4 CATSPERG KCNJ6 KCNH4 CLIC2 PKD2L2 ITPR2 KCNJ14 CNGB1 SCN4A TRPM3 KCNJ8 P2RX7 TPCN2 GJC2 CACNA2D1 KCNC1 AQP2 CATSPERB
Column: Table_2.XLSX-A-HGNC_ID; Table_2.XLSX-A-Approved_symbol; Table_2.XLSX-A-Ensembl_gene_ID
Caption: involved in the ion channels. The human genome encodes approximately 328 ion channel genes1 (**Supplementary Table 2A**)  Click here for additional data file

Genes (77): ANO4 AQP12A TRPM1 KCNC4 GJC1 GLRA2 ANO6 GRIK4 KCNJ6 CATSPERB ASIC3 LRRC8D ASIC5 GRIA4 CACNG1 GRIK2 KCNA1 CACNA1E GJE1 GJA9 TRPA1 TRPV6 GJC2 NALCN BSND ASIC1 LRRC8A GRIN1 P2RX2 SCN4A KCNF1 TRPC7 TRPV5 CACNB3 AQP12B GRIK1 GJA3 GRIA1 KCNH2 CHRNB1 KCNA4 ANO10 GRIN2A GJA10 SCN5A AQP7 GLRA1 HCN1 ASIC4 SCNN1A CACNB1 AQP1 KCNG1 GRIN2C KCNMA1 TRPC6 CACNA1B BEST3 BEST4 CHRNA1 KCNQ3 SCN11A CHRNG CATSPERG CLIC6 P2RX6 HCN2 ZACN CATSPERD BEST2 KCNC3 BEST1 RYR2 GRIN2B AQP6 TRPV1 GRIN2D
Column: Table_2.XLSX-A-Previous_symbols
Caption: involved in the ion channels. The human genome encodes approximately 328 ion channel genes1 (**Supplementary Table 2A**)  Click here for additional data file

Genes (140): KCNK17 KCNA5 GRIN2D CACNA1B CACNA1S CACNA2D3 CATSPERB TRPV3 KCNH5 SCN10A CACNA1A KCNH2 KCNQ3 KCNA10 KCNK12 TRPC6 TRPM5 CACNG2 KCNQ1 KCNK15 TRPC4 CACNG8 KCNA1 KCNK10 SCN3A KCNH8 TRPV6 KCNV1 P2RX2 AQP5 CATSPERG KCND1 KCNQ5 SCN2A P2RX3 TRPM7 AQP6 TRPC7 P2RX7 KCNQ2 KCNA2 KCNB2 TRPM6 P2RX6 KCNK6 TRPV2 AQP12B SCN11A CACNA1F KCNC1 CATSPER4 CACNA1I SCN8A GRIN1 KCNK1 GRIN2B KCNA6 KCNK9 GRIN2A KCNK7 GRIN3B KCNF1 CACNA1E CACNG6 CACNA1H SCN9A KCNS2 TRPA1 KCNC4 KCNG3 KCNK16 KCNA4 TRPV1 AQP7 KCNK3 SCN4A KCNG2 KCNH1 KCNQ4 AQP4 KCNK18 KCNH7 KCND3 CACNA1D KCNH3 TRPC3 AQP3 KCNA3 AQP12A KCNA7 SCN1A KCNC2 TRPM1 KCNG1 TRPC5 TRPV5 GRIN2C CATSPER3 KCNK13 CACNG1 CACNG5 CACNA1C KCNS1 CATSPERD CACNA2D1 AQP8 CACNG3 CACNA2D2 CACNA1G TRPM8 KCNH6 CACNA2D4 AQP11 TRPC1 KCNH4 CATSPER2 KCND2 P2RX5 KCNS3 CACNG7 CATSPER1 GRIN3A AQP2 CACNG4 KCNV2 TRPM2 KCNB1 P2RX4 TRPM3 TRPM4 KCNC3 AQP9 P2RX1 KCNK5 KCNK2 KCNK4 SCN5A AQP10 KCNG4 TRPV4
Column: Table_2.XLSX-C-HGNC_ID; Table_2.XLSX-C-Approved_symbol; Table_2.XLSX-C-Ensembl_gene_ID
Caption: involved in the ion channels. The human genome encodes approximately 328 ion channel genes1 (**Supplementary Table 2A**)  Click here for additional data file

Genes (35): AQP12B TRPV5 P2RX6 TRPA1 KCNC3 AQP6 CATSPERD KCNH2 GRIN2B CACNA1E AQP7 CACNG1 KCNC4 TRPC7 AQP12A CACNA1B GRIN2A KCNF1 TRPM1 TRPV1 CATSPERG SCN11A TRPC6 KCNA1 GRIN2C CATSPERB GRIN2D GRIN1 KCNQ3 SCN5A KCNA4 TRPV6 KCNG1 SCN4A P2RX2
Column: Table_2.XLSX-C-Previous_symbols
Caption: involved in the ion channels. The human genome encodes approximately 328 ion channel genes1 (**Supplementary Table 2A**)  Click here for additional data file

Genes (517): CACNA1H EPDR1 RRAS EYA4 SDK1 COLEC11 TRPC3 OR10G4 ATP6V1B1 MED23 VDR ZNF251 CEND1 CENPU TRIM4 PRR16 HDAC9 CMTM2 PLEKHA5 ZNF441 RCSD1 GMNN ZFHX4 SMPD3 NCKAP1L TRIB2 RORB TAF1C PTCH2 SLC4A10 ETV5 EXOG PHACTR1 NAT14 NIBAN3 F5 KIF26B BCL2L13 TCHH MAP3K4 MID2 HYDIN OTOGL AMOTL2 DSCAML1 RBFOX1 TTC24 KIN DENND5A PC COL4A2 C16orf96 HLA-DMA SPSB4 ZNF213 UGT1A3 SLC30A7 PNPLA7 AKAP8 TACR1 PFAS SEC16B AXIN2 UBR1 ZNF184 PRIM1 SCRIB MAGEB17 MUC4 FGL2 RRS1 TAFA2 OR10H1 THOC1 SCIN DPP10 DENND1B SLC6A13 TRAK1 MMP26 KCNA2 DBH PTPRG RIMBP2 DTNA OBSL1 NOLC1 DNAH9 ZNF558 UBAP2 OR6K3 ZIC2 CATSPERG RALGAPB PLIN2 ITGA7 TRIM67 H1-4 RNFT2 ATP6V0A4 NUDT22 MUC17 TAAR5 RTL1 CFDP1 UCMA KHNYN KCNC1 HECTD1 TRPM1 CRYBG3 CPNE2 OCA2 LRRC32 EIF2S2 SHANK1 CDH5 SYT7 SLC22A24 CEP126 LAMA5 FBN3 SORCS3 CTNND1 DSG1 PDZRN4 RBM6 OR10K1 SYNPO2L HTR2C INSIG1 EML3 NISCH LRRTM1 BCR BTBD17 GDF5 MYO3A FUS WWP2 LACTB KLRF1 ZXDC PDE3B NANOS3 NTSR2 DNAH1 SHISA7 OR2M4 BBX KRTAP1-1 FKRP DYRK4 XKR9 VKORC1 ADCY9 ACSF3 LCTL CHST6 KCNH4 MEFV PCK1 HAPLN3 CASP5 PRRG1 WSCD2 KIF6 ANKRD30A TUBA3D ABL1 CNTNAP4 ANKRD17 RIMS1 NOP14 SYT5 IRX5 MX2 PRR14L NID2 ERICH3 OR13F1 LY6K EFCAB13 BIVM UGT3A1 CRACD ZGRF1 COL6A5 CCDC180 VAV1 BIRC6 PCDH18 PPFIA3 MYO16 PHOX2A GNPTAB MLLT6 MS4A8 PBX1 HK3 SLC2A4 GRIN2B CACNA2D1 TGM7 KCNK9 RP1 FMN2 CDH11 CEP350 NEUROG1 SETD1B PHC1 PREX1 TENM4 SLC22A6 MTCL2 SDHAF4 IRX2 PDGFRA FOXM1 KCNK4 BAZ2A KPNA7 PHYKPL SLC46A2 ADRA2C FBRSL1 MMP21 F8 DGKB ZFR2 KRTAP9-9 ZAN HK2 JAG1 SCAF11 ARID5B PNPLA1 HLA-A FER1L5 GRSF1 CGN CYP46A1 PAMR1 MAGEA1 ZNF614 DGCR6L CEP152 GCNT2 CACNG1 RNF175 NFATC2 SIM1 PUM1 TECTB BRD9 ZNF804B DCLK1 OR6N1 SCN8A EPS8L1 JPH2 RBBP6 GPR55 LAMB2 RASIP1 FLNC SEC31B IL5RA PLEKHG6 SNCAIP MKKS CYP4F11 OR7A17 NOS1 GSS FOXC2 PLPPR3 MRE11 OR4P4 ARHGAP45 THSD7A FBN1 EEF2K LGI3 FSIP2 KCNQ2 TRIM62 KLHL3 DYNLT4 CNTNAP2 SPTA1 SLC12A1 SLC26A3 MERTK GUCY1A2 LGALS14 USP22 KIDINS220 ZNF580 OR5D13 MAL2 REC114 CSMD3 COBL DPYD SOX30 HSPA12B HIF3A HLA-C CMYA5 EMILIN1 PAK5 ZNF473 CILP2 ACTR8 LEP EYA1 OVCH2 PANK1 CDK13 TNXB CYP21A2 EBLN1 P2RX7 HS3ST4 KRTAP4-9 GRN HHLA1 NLRP4 TTN SLC4A3 CRYAA VAT1L PEAK1 SMOC2 AHNAK2 PLPPR2 RNF17 FILIP1 SNAI1 LAMA1 LMNB2 CCDC179 REPS1 CDK1 OR52E2 CETP KRTAP4-11 PLCD4 NLRC3 RRP12 PTOV1 TSNAXIP1 AOAH CACNG8 ASH1L MINAR1 BTBD9 NSD1 DISP3 FUT8 TNFSF4 BTN2A2 DBF4B CAMSAP3 CPSF2 CNOT1 FMN1 ITGB7 UBTD1 C6orf58 PKHD1L1 ALDH16A1 MED17 CAPNS2 PIK3CG NWD2 DPH2 TNC CEP295 PABPC1 CATSPERB SLC22A23 SDAD1 ATMIN GPR156 PCDHA4 CDKL3 LAMB4 OTOG ATP13A4 MGAM ITGAD KRABD1 PRPF40A ZNF536 CS STOML3 KCTD15 ILDR2 OR10H5 FHOD3 ITSN2 TSPYL1 TRPM5 LILRB1 GRID2IP SLC20A1 VPS33A AQP7 EIF4G2 THOP1 NODAL ZNF574 EFCAB5 ZFHX3 CAMK2B H6PD TMEM169 EPHB3 DDX60L REEP5 TRIM2 EPHX2 MAN1A1 DNAI3 NFKB1 CACNA2D4 ZFPL1 PRKDC CELSR2 BSN OTC HSPA4L DMP1 OR51B4 UGGT1 TNRC6A B9D1 KIF4B CYTIP FNIP1 LYZL1 ACVR1C FZD4 DYNC2H1 TBC1D16 CDC23 ST18 MLPH MORC4 EPHB4 CACNA1C LRTM3 DYNLT2B PAPOLB TNNI3 RASAL1 KNDC1 TGM6 COL5A1 SCARB1 RXFP4 USP34 JHY CAMSAP1 EMILIN3 EIF3K ANTKMT C1orf94 HTRA3 PTPRN2 NOX3 MITF NCOA4 PDZD4 HMX1 WFS1 CYP11B1 RMND5A KMT2B CACNA1S PLD4 SLC22A12 NUDT1 ADD2 ARHGEF26 HAS1 OR4D6 ZNF454 CLASRP ZNF407 FCRL6 ZNF460 PAXIP1 OR10T2 MEPCE RASA3 PRDM12 OBSCN ZFHX2 DNAH17 TP53 VANGL2 SLC28A1 RREB1 MTCL1 HLA-B SLC39A1 DIP2A SYNE1 OR52E6 F2R OR2T34 SPEN GDF3
Column: Table_1.XLSX-Exonic-Gene_refGene
Caption: in COSMIC database (15) including in genes, such as TP53, ABL1, ARID5B, and P2RX7 (**Supplementary Table 1**)  Click here for additional data file

Genes (343): GMNN OR52E2 C6orf58 TRPM5 HMX1 OTOGL HSPA4L VPS33A AOAH MED23 BTBD9 GRIN2B KCNH4 ZGRF1 SLC20A1 LAMA1 FMN2 PABPC1 SHISA7 EEF2K CDH11 CTNND1 HAPLN3 PRPF40A NTSR2 KCNK9 DDX60L PAK5 TNFSF4 PLEKHA5 OR10T2 KIF4B EPS8L1 LRRC32 PDGFRA DSCAML1 ZNF614 BCL2L13 TTN SCAF11 IRX2 RASIP1 KLRF1 NWD2 DPP10 MLPH MUC17 CDH5 TNC PCK1 TP53 ATMIN CEND1 PHC1 LMNB2 CYP46A1 ARHGAP45 JPH2 RIMS1 DYNC2H1 PLIN2 KMT2B OR2M4 KLHL3 MX2 KIF6 FZD4 NIBAN3 CNTNAP4 DIP2A TECTB GUCY1A2 INSIG1 DBF4B RORB SYT5 DENND1B FUS SPTA1 MTCL1 CAMK2B SDK1 ETV5 CLASRP DPH2 F2R SCN8A EYA4 KRTAP4-11 NODAL NISCH H6PD MAGEB17 ANKRD30A BIRC6 EMILIN1 KRTAP1-1 CETP USP34 DYNLT4 HTRA3 OR52E6 CEP126 ZNF184 CDK13 CDKL3 NFATC2 GPR156 COLEC11 SLC26A3 IL5RA NSD1 OR13F1 HSPA12B VAV1 THOC1 SYT7 KCNA2 SOX30 EBLN1 CFDP1 KCNQ2 BBX ZNF574 GRSF1 HECTD1 LGALS14 B9D1 PRIM1 CSMD3 COL6A5 NOP14 PAPOLB OR6K3 BSN OR7A17 SNAI1 STOML3 MUC4 NOLC1 PTPRG CDC23 ZFPL1 VKORC1 RNF175 PC PLEKHG6 ZIC2 DGKB EFCAB5 KIDINS220 SLC28A1 CACNG1 RCSD1 EIF2S2 MAN1A1 CRYAA LAMA5 ZNF804B ZNF454 PRR16 GCNT2 ZNF558 DNAH9 OBSCN CDK1 PFAS PCDHA4 HLA-A FBN3 AKAP8 TRIB2 ANKRD17 EPDR1 C1orf94 KNDC1 ILDR2 RRAS SCRIB CHST6 SEC31B SDHAF4 OR5D13 ZNF536 PDZD4 SCARB1 TCHH OTC HK2 CASP5 OR4D6 ABL1 MS4A8 DPYD ADRA2C FSIP2 TGM6 GDF3 OR4P4 RREB1 SLC6A13 DNAH1 KCNC1 KRTAP4-9 MLLT6 CMYA5 ST18 BCR UBAP2 BTBD17 MMP21 TRIM67 AQP7 SMPD3 PNPLA7 PUM1 RNF17 LRRTM1 RBFOX1 PRDM12 CRYBG3 ZNF407 NCOA4 LAMB4 CACNA2D1 KIF26B REC114 PANK1 COL5A1 CACNG8 ATP6V0A4 MKKS CACNA2D4 SLC12A1 CEP350 KCNK4 CYP4F11 PLCD4 P2RX7 NID2 EIF3K ZNF441 LY6K DNAH17 MED17 RBBP6 H1-4 DSG1 LACTB PRR14L LCTL PDE3B MYO16 EXOG PTCH2 UGT3A1 TGM7 CAMSAP3 NOS1 PTOV1 COBL FCRL6 RNFT2 ZFHX2 NLRP4 FUT8 ITSN2 XKR9 SLC4A10 DBH TAFA2 KHNYN HAS1 DISP3 FNIP1 ADD2 TTC24 NCKAP1L FBRSL1 SCIN CPSF2 CACNA1S FKRP MTCL2 RASAL1 ZXDC WWP2 SLC22A24 UBR1 MAGEA1 WFS1 OTOG RASA3 LRTM3 ALDH16A1 CNTNAP2 SMOC2 ZNF213 ATP13A4 OVCH2 OR10K1 JAG1 ZNF460 CPNE2 SYNE1 RIMBP2 EPHB4 CENPU RTL1 UCMA CEP295 CATSPERG TRAK1 SDAD1 MINAR1 SLC22A6 HDAC9 FOXM1 AHNAK2 ZNF580 MORC4 BIVM CEP152 DGCR6L SIM1 EML3 CCDC180 MRE11 ANTKMT HK3 CMTM2 PTPRN2 VAT1L TAAR5 PHOX2A PEAK1 NEUROG1 HLA-C GSS SLC4A3 MGAM REPS1 USP22
Column: Table_1.XLSX-nsSNP-Gene_refGene
Caption: in COSMIC database (15) including in genes, such as TP53, ABL1, ARID5B, and P2RX7 (**Supplementary Table 1**)  Click here for additional data file

Genes (30): CILP2 HLA-DMA ARID5B CCDC180 BIRC6 COLEC11 ZFHX3 EFCAB5 F5 DSCAML1 VKORC1 HK2 CHST6 ZNF536 DPP10 VAV1 EEF2K P2RX7 WWP2 MEFV NTSR2 SEMA5B OR4D6 ABL1 ALDH16A1 ETV5 PAMR1 TNC TP53 NCKAP1L
Column: Table_1.XLSX-Cosmic-Gene_refGene
Caption: in COSMIC database (15) including in genes, such as TP53, ABL1, ARID5B, and P2RX7 (**Supplementary Table 1**)  Click here for additional data file

Paper: PMC6549525
